Paper: PMC12830540
Source: Rummagene, which extracts columns of genes from supplementary tables. Genes are given as human symbols even where the study used another organism, and not in the table's order.

Column: 12672_2025_Article_4230.nxml-Table_2-Gene_ID
Genes (6): FAP, GEM, MMP9, PTGS2, SPOCK1, THY1

Column: 12672_2025_Article_4230.nxml-Table_3-Gene_ID
Genes (9): ASPN, CCL18, FAP, GEM, PTGS2, SFRP4, SPOCK1, SULF1, THY1
